Paper: PMC4362394
Source: Rummagene, which extracts columns of genes from supplementary tables. Genes are given as human symbols even where the study used another organism, and not in the table's order.

Column: fgene-06-00075.nxml--Gene
Caption: P < 0.1. These results along with the estimated OR are provided in Table **6**  Odds Ratio of SNP by BMI interactions of highest significanceGIPRGRB14CCND2TCF7L2TLE1CILP2HNF1BHMGA2
Genes (8): HNF1B, GIPR, HMGA2, CILP2, GRB14, TLE1, TCF7L2, CCND2
